Paper: PMC8967035 (part 7 of 10)
Source: Rummagene, which extracts columns of genes from supplementary tables. Genes are given as human symbols even where the study used another organism, and not in the table's order.

Column: pone.0262378.s009.xlsx-CPI1612_50_nM_up-ZR751
Caption: RNA-seq differential expression data for MCF7, T47D, and ZR751 cells treated with CPI-1612, Fulvestrant, or combination.Source data for S3A Fig.(XLSX)  Click here for additional data file
Genes (972): AARD, AASDH, AASS, ABCA10, ABHD10, ABITRAM, ACAD11, ACBD7, ACTA1, ACTRT3, ACVR1C, ADAP2, ADRA2B, AFAP1L1, AGFG2, AGO3, AK5, AKAP5, AKAP7, ALDH1L2, ALKBH4, AMACR, AMIGO3, ANAPC10, ANGPTL6, ANKAR, ANKRA2, ANKRD18A, ANKRD20A1, ANKRD26, ANKRD65, ANTXR1, AP3B2, APBA3, APBB1, APLF, ARG2, ARHGEF25, ARID3B, ARL13B, ARL15, ARL6, ARMCX1, ARMCX2, ARMCX6, ARSK, ASAH2B, ASB3, ASF1B, ASH2L, ASNS, ASPG, ASPHD2, ASTE1, ATAD5, ATG4A, ATG4C, ATOH1, ATP10D, ATP6V0A2, ATXN7L2, B3GALT1, B3GLCT, B4GALT6, BAG2, BAIAP3, BATF2, BBS10, BBS12, BBS5, BBS7, BCAS2, BCL2L10, BCL6B, BCORL1, BET1, BEX1, BEX2, BICD1, BMP2K, BRCA2, BRSK2, BSN, BTBD10, BTN2A2, BTN3A1, C18orf54, C1QL4, C1orf74, C22orf23, C2orf42, C3orf80, C4orf33, C5, C5orf24, C8orf48, C8orf76, C9orf40, CAAP1, CAND2, CAPRIN2, CASP8AP2, CBLN1, CCDC102B, CCDC116, CCDC121, CCDC126, CCDC136, CCDC138, CCDC15, CCDC174, CCDC180, CCDC184, CCDC28A, CCDC34, CCDC59, CCDC77, CCDC80, CCDC82, CCDC87, CCDC88A, CCIN, CCN1, CCNE2, CCNJ, CCP110, CD83, CDADC1, CDC5L, CDK2, CDK5R1, CDK5R2, CDKL5, CENPC, CEP120, CEP19, CEP295, CEP57L1, CEP78, CEP97, CFAP20, CFAP65, CFAP69, CFAP70, CFL2, CGAS, CGRRF1, CHAC1, CHAC2, CHAMP1, CHIC2, CHM, CHMP4C, CHRNA7, CHST10, CHST2, CHST7, CHUK, CIBAR1, CLCN5, CLDN12, CLSPN, CLUL1, CNEP1R1, CNNM2, COL6A2, COQ10A, CORO6, CPT1C, CRIPT, CRISPLD1, CRLF3, CSGALNACT2, CSNK1G1, CSRP2, CSTF2, CTH, CWC22, CYB5R4, CYP20A1, CYP26B1, CYP2U1, CYP7B1, DAAM2, DBR1, DBT, DCAF12L2, DCLRE1A, DCLRE1B, DCP1A, DCUN1D3, DDIAS, DENND2C, DENND5B, DEPDC1, DHDH, DHX57, DISP1, DMBX1, DMRT2, DNA2, DNAAF4, DNAJB4, DNAJB5, DNAJC12, DNAJC24, DNAJC27, DNAJC28, DOP1A, DPF1, DPF3, DPYSL3, DSEL, DSN1, DTL, DUSP18, DUSP19, DUX4, DYNC1I1, DYRK3, DZIP1, DZIP1L, E2F7, EAF1, EDRF1, EFCAB12, EFNB1, EGR1, EGR4, EHD3, EID2, EID2B, EIF2AK2, EIF5A2, ELAC1, ELAVL2, ELOVL3, ELOVL4, ELP4, EME1, EMILIN2, ENOX2, ENPP4, ENTPD7, EOGT, EOMES, EPHX4, ERCC4, ERCC6, ERO1B, ESCO2, ESRRB, ESS2, ESYT3, ETAA1, ETV1, EXO1, EXO5, EXOG, EXOSC9, EXTL3, FAAP24, FAM111B, FAM117A, FAM153A, FAM161A, FAM161B, FAM169A, FAM171A2, FAM184A, FAM221A, FAM222B, FAM227A, FAM229B, FAM241B, FAM53C, FAM78B, FANCB, FASTKD1, FBLN7, FBN1, FBXL3, FBXO10, FBXO33, FBXO43, FBXO48, FES, FFAR4, FGF7, FIGNL1, FKRP, FLNC, FLRT2, FLT4, FNDC4, FNIP2, FOXD3, FOXI3, FOXO3B, FPGT-TNNI3K, FRMD5, FRRS1, FRS3, FSCN1, FSD1, FZD8, GALK2, GAS7, GCSAM, GDPD1, GEMIN2, GET1, GFI1, GFPT2, GGT7, GJC1, GLCCI1, GLIPR1, GLRB, GMCL1, GMNC, GNE, GNG7, GOLGA8H, GOLGA8K, GOLGA8N, GOLT1B, GPALPP1, GPAM, GPATCH11, GPR155, GPR156, GPR176, GPR27, GPR3, GPRASP2, GPX7, GPX8, GRID2IP, GSC, GSPT2, GTF2B, GTPBP8, GUCY1B1, HAS3, HAUS5, HBEGF, HCFC2, HELB, HELQ, HELZ2, HERPUD2, HEYL, HLA-DMB, HLX, HMG20A, HMGXB4, HNRNPA1L2, HOXA3, HOXA5, HOXA6, HOXA7, HOXB6, HOXD1, HPF1, HPSE, HRH2, HRNR, HSD17B11, HSF2, HSPA13, HSPA2, HSPE1-MOB4, HUS1, HYDIN, IBA57, ICA1L, IFIT5, IFT46, IFT56, IGSF1, IGSF9B, IL22RA1, IL7, ILDR2, IMMP1L, IMPA1, ING3, INO80D, INPP1, INPP5E, INSM2, INTS15, INTS6L, IQCC, IRF7, ISY1, JAKMIP2, JCAD, KATNAL1, KBTBD11, KBTBD6, KBTBD8, KCNK13, KCNN2, KCNRG, KCNV1, KHK, KIAA0825, KIAA1586, KIF21B, KIF3A, KIF3C, KIF7, KLF15, KLHL2, KLHL20, KLHL32, KRABD5, KRR1, LAMA2, LANCL2, LCLAT1, LCMT2, LGALS4, LHFPL4, LHX2, LIFR, LIG4, LIMD2, LIN52, LIN9, LIPT1, LIPT2, LIX1L, LMBR1L, LRAT, LRGUK, LRP12, LRRC3, LRRC4B, LRRC57, LRRC8C, LRRIQ1, LRRIQ3, LSM11, LSM6, LVRN, LYSMD1, LYSMD4, LZTS1, MAGED4B, MAGEE1, MAGEH1, MANEA, MAP1A, MAP2K6, MAP3K10, MAP6, MAPK8, MAPKBP1, MAT2B, MATCAP2, MBIP, MCAM, MCM10, MDH1B, MED12L, MED30, MEGF10, METTL14, METTL22, MFAP3, MICU3, MIER3, MINPP1, MIS18A, MKRN2OS, MKS1, MLF1, MMGT1, MMS22L, MND1, MNS1, MOB1B, MOCS1, MORN3, MOSPD1, MOSPD2, MOXD1, MPHOSPH9, MRPS31, MSANTD3-TMEFF1, MSX1, MTBP, MTERF1, MTMR8, MTRF1, MTX3, NAP1L2, NAP1L3, NAP1L5, NAPB, NDN, NEDD1, NEIL3, NEU3, NINL, NKIRAS1, NKPD1, NKX2-5, NKX2-8, NKX3-1, NLRP11, NLRP14, NLRX1, NME7, NMNAT2, NOS3, NPBWR1, NPHP1, NPL, NR4A3, NRDE2, NSG1, NSL1, NSMAF, NSMCE3, NSUN3, NSUN7, NUDT11, NUDT17, NUP37, ODAD2, OGDHL, OR2A5, OSBPL8, OSTM1, OTUB2, OTUD3, P2RY1, P3H1, PABIR1, PABPC4L, PACC1, PAG1, PAIP2B, PAK5, PAPLN, PAPOLG, PAQR3, PARP2, PAX1, PCDH11Y, PCDH20, PCDHA7, PCDHB10, PCDHB13, PCDHB14, PCDHB16, PCDHB3, PCDHB4, PCDHB5, PCDHB6, PCDHB7, PCDHB8, PCDHB9, PCDHGA10, PCDHGA4, PCDHGA7, PCDHGB2, PCDHGB6, PCDHGB7, PCNX4, PCTP, PDCD7, PDX1, PEG3, PELI1, PGBD1, PGBD2, PGGT1B, PHF20L1, PIERCE2, PIGH, PINLYP, PIP4P2, PIWIL2, PJA1, PLAG1, PLCXD2, PLEKHM3, PLEKHO2, PLK4, PLPPR1, PNMA2, PNMA6A, PNMA8A, PNPLA8, POC5, POGLUT2, POLR1F, POLR3F, POLR3GL, POM121, POM121C, POMGNT2, POMK, POU4F3, PPFIA4, PPP2R5B, PRDM6, PRKAA2, PRKAB2, PRKACB, PRKD3, PRKRIP1, PRPF18, PRPF38A, PRSS16, PRXL2C, PSTK, PTAR1, PTER, PTPDC1, PTPRE, PUS3, PWWP3B, PYGO1, R3HCC1, RAB11FIP2, RAB2B, RAB39B, RAB6D, RAB9B, RAD54L2, RADX, RAG1, RAI2, RASAL3, RASGRP1, RBAK, RBBP5, RBBP9, RBM11, RBM14, RBM22, RBM24, RBMX2, RCBTB2, RDH12, RECQL, REEP2, RFC5, RGL1, RGPD8, RGS9, RHEBL1, RIBC2, RIC8B, RIMOC1, RMDN2, RNF180, RNF6, RNF8, RNFT1, RPGR, RPP30, RPRD1B, RPS6KC1, RSRC2, RTL5, SAAL1, SACS, SALL2, SAMD15, SAMD9, SAMHD1, SAXO6, SCAI, SCAND3, SCD5, SCML2, SCN8A, SDE2, SDHAF4, SEC22A, SEMA4F, SEMA6C, SENP1, SENP2, SERGEF, SERPINB5, SESN3, SGCB, SGK1, SGTB, SH2B3, SH3GL2, SHCBP1, SHF, SHOX2, SHROOM1, SIMC1, SIRAL1, SIRT4, SKA1, SKIDA1, SKP2, SLAIN1, SLC12A6, SLC16A1, SLC22A17, SLC25A34, SLC25A4, SLC25A42, SLC25A48, SLC26A3, SLC35B4, SLC38A7, SLC38A9, SLC41A1, SLC45A4, SLC60A1, SLC67A2, SLC9A6, SLC9B2, SLCO4C1, SLF1, SLFN12, SLFN13, SLU7, SMG8, SMIM10L2B, SMIM3, SMN2, SMO, SMYD4, SNAPC1, SNRNP27, SORBS1, SOX30, SOX7, SP4, SPAG8, SPART, SPATA17, SPATA4, SPATA6L, SPATA7, SPC25, SPDL1, SPDYE18, SPEF1, SPICE1, SPIN4, SPMIP4, SPRTN, SPRY2, SPRY3, SRSF6, ST3GAL2, ST6GAL2, STARD5, STEAP1B, STEAP2, STIMATE, SUPT7L, SUV39H2, SYK, SYN1, SYNM, SYNRG, SYT11, SYT3, TAF1A, TAF3, TAFA4, TANGO6, TATDN3, TBCCD1, TBPL1, TCEAL2, TCEAL9, TCF19, TCTN2, TEX30, TFCP2L1, TGDS, THAP1, THAP10, TIGAR, TIGD3, TIPIN, TK2, TLR3, TMCC2, TMED8, TMEM108, TMEM128, TMEM151A, TMEM154, TMEM169, TMEM17, TMEM170A, TMEM170B, TMEM171, TMEM209, TMEM216, TMEM237, TMEM263, TMEM39A, TMEM47, TMEM68, TMEM74, TMEM98, TMOD2, TMPRSS5, TMX1, TMX4, TP53TG3D, TP73, TPST1, TRA2A, TRAM1L1, TRIM2, TRIM23, TRMT11, TSPAN6, TTC33, TTC5, TTPA, TTPAL, TUB, TUBB4A, TWIST2, TXNRD3, TYW1B, UBE2W, UGT8, ULBP1, ULBP2, ULBP3, UNC119B, USP30, USP49, USP51, VAMP4, VANGL2, VSTM4, VWDE, WDCP, WDR17, WDR24, WDR47, WDR76, WNK3, XK, YIPF5, YPEL1, ZBED6, ZBED8L, ZBTB38, ZBTB39, ZBTB6, ZC2HC1A, ZC3HC1, ZC4H2, ZCCHC9, ZDBF2, ZFAND4, ZFP37, ZFP69, ZFP90, ZGRF1, ZKSCAN5, ZKSCAN8, ZMYM1, ZNF10, ZNF100, ZNF106, ZNF112, ZNF117, ZNF14, ZNF155, ZNF175, ZNF181, ZNF182, ZNF2, ZNF211, ZNF214, ZNF215, ZNF221, ZNF222, ZNF223, ZNF224, ZNF225, ZNF226, ZNF227, ZNF23, ZNF230, ZNF234, ZNF235, ZNF266, ZNF273, ZNF275, ZNF280A, ZNF280C, ZNF284, ZNF287, ZNF30, ZNF304, ZNF318, ZNF322, ZNF350, ZNF354C, ZNF365, ZNF385B, ZNF391, ZNF419, ZNF426, ZNF430, ZNF433, ZNF440, ZNF442, ZNF445, ZNF45, ZNF483, ZNF484, ZNF491, ZNF510, ZNF527, ZNF530, ZNF540, ZNF568, ZNF571, ZNF573, ZNF577, ZNF585A, ZNF611, ZNF614, ZNF615, ZNF616, ZNF618, ZNF619, ZNF620, ZNF641, ZNF658, ZNF66, ZNF670, ZNF678, ZNF681, ZNF684, ZNF697, ZNF708, ZNF709, ZNF74, ZNF764, ZNF774, ZNF776, ZNF784, ZNF808, ZNF821, ZNF829, ZNF850, ZNF883, ZNF92, ZRANB1, ZSCAN12, ZSCAN32, ZSWIM3, ZUP1

Column: pone.0262378.s009.xlsx-ful_down-T47D
Caption: RNA-seq differential expression data for MCF7, T47D, and ZR751 cells treated with CPI-1612, Fulvestrant, or combination.Source data for S3A Fig.(XLSX)  Click here for additional data file
Genes (11): CXCL12, GREB1, KCTD6, MYBL1, MYC, PDXP, RARA, RBM24, RRS1, SIAH2, TPBG

Column: pone.0262378.s009.xlsx-ful_up-T47D
Caption: RNA-seq differential expression data for MCF7, T47D, and ZR751 cells treated with CPI-1612, Fulvestrant, or combination.Source data for S3A Fig.(XLSX)  Click here for additional data file
Genes (7): AMIGO2, BAMBI, CCNG2, ENC1, IL1R1, SHISA2, ZFP36L2

Column: pone.0262378.s009.xlsx-5nM_ful_down-MCF7
Caption: RNA-seq differential expression data for MCF7, T47D, and ZR751 cells treated with CPI-1612, Fulvestrant, or combination.Source data for S3A Fig.(XLSX)  Click here for additional data file
Genes (420): A4GALT, ABCA2, ABCB9, ABCG1, ABTB2, ACACB, ACSS1, ADAMTS1, ADAMTS9, ADCY5, ADCY9, ADGRB2, ADGRF4, ADGRL2, ADORA2A, ADRA2C, AGRN, AHNAK, AHR, AKAP1, AMOTL1, AMZ1, AOPEP, AR, ARHGAP29, ARHGEF10L, ARHGEF19, ARRB1, ARTN, ASCL2, ATP1B1, ATP6V1C2, ATP8B1, B3GNT5, B4GALNT3, B4GALT1, BAG3, BASP1, BATF, BCL2, BCL3, BCL6, BCL9L, BCOR, BEND3, BHLHE40, BRINP2, C14orf132, C1QTNF6, C1orf21, C1orf226, C5AR2, C6orf141, CA12, CA2, CACNA1H, CACNG4, CALHM2, CAMK1G, CAMK2N1, CAMKK1, CAP2, CASZ1, CBFA2T3, CCND1, CCNP, CDC42EP1, CDK18, CDR2L, CEBPA, CEBPB, CECR2, CELSR2, CERK, CGN, CHST15, CIROZ, CISH, CITED2, CITED4, CLEC3A, CLMN, CNKSR3, CNNM1, CNOT12, CSRNP1, CXCL12, CXCR4, CXXC5, DCAF4, DEPTOR, DHRS3, DLC1, DLG5, DLX1, DLX3, DNMBP, DOK7, DOP1B, DUSP2, DUSP5, EEIG1, EFNA3, EFNA5, EFR3B, ELF3, ELL3, ELOVL2, ENC1, ENTPD8, ENTREP1, EPHA2, EPN3, EPS15L1, ERRFI1, ESRP2, FAM110A, FAM234B, FAM241A, FAM43A, FGD3, FGFR3, FGFRL1, FHL2, FJX1, FOSL2, FOXC1, FOXI1, FOXO6, FREM2, FRMD3, FRMD4A, FSTL3, FSTL4, FZD5, GAB2, GADD45B, GAS2L1, GHR, GLIS2, GLUL, GPAT3, GPD1L, GPER1, GPR68, GPRC5A, GPRC5B, GPRC5C, GRAMD1A, GRB7, GREB1, GRHL1, GSE1, HES1, HHEX, HK2, HOXC13, HPDL, HR, HSH2D, ICOSLG, IER2, IER3, IFFO2, IGDCC3, IGFBP4, IGFBP5, IGSF3, IGSF9, IKZF2, INHBB, INPP5J, INSYN1, ITGA2, ITPK1, KALRN, KCNF1, KCNK5, KCNK6, KCNN4, KIAA1217, KIF12, KIF13B, KLF10, KLF11, KLF3, KLF4, KLF5, KRT80, LAMA5, LFNG, LMCD1, LMX1B, LPCAT4, LRATD2, LRFN4, LRIG1, LRRC75B, LTBR, LYPD3, MACIR, MAFB, MAN1A1, MAT2A, MBOAT1, MCF2L, MED13L, MEGF9, METRNL, MID1IP1, MID2, MIDEAS, MIDN, MLPH, MNT, MREG, MYADM, MYB, MYBBP1A, MYC, MYEOV, MYORG, NAT1, NBEAL2, NCOR2, NECTIN4, NEDD9, NET1, NFKBIZ, NHERF1, NIBAN2, NOS1AP, NOTCH3, NPY1R, NR2F2, NRIP1, NTN1, NXPH3, OTULINL, OVOL1, P2RY2, PALM3, PCDH1, PCDH19, PDE4A, PDGFB, PER2, PEX11A, PGM2L1, PHLDA1, PHLDA2, PIEZO1, PIK3R1, PISD, PITPNM2, PKD1L2, PKDCC, PKP1, PLCH1, PLCXD3, PLEC, PLEKHA6, PLEKHH1, PLEKHH2, PLEKHN1, PLPP3, PMP22, PODXL, POLR1G, PPARGC1B, PPM1K, PPP1R3B, PPP1R3C, PRAG1, PRICKLE2, PRKCD, PRLR, PRR15, PRR15L, PRR5, PRSS22, PRSS23, PRSS8, PSCA, RAB15, RAB26, RAB37, RAI14, RARA, RARG, RASEF, RASSF3, RBBP8NL, RBM24, RESF1, RET, RGS16, RHBDF1, RHBG, RHOB, RHOBTB1, RHOBTB3, RHOU, RHPN2, RNF223, RPRM, RRS1, RTN4RL1, S1PR3, SACK1A, SCARA3, SCNN1A, SDC1, SDC4, SEMA3B, SEMA3F, SERTAD4, SGK3, SH3BP5, SHB, SHISA9, SIAH2, SIX4, SLC11A2, SLC12A2, SLC16A1, SLC16A3, SLC19A2, SLC1A5, SLC22A5, SLC25A29, SLC29A2, SLC35D4, SLC38A2, SLC45A3, SLC5A6, SLC6A14, SLC6A6, SLC6A9, SLC7A5, SLC9A1, SLCO4A1, SLCO4C1, SMAD3, SMAD6, SMIM5, SMTNL2, SOCS3, SOX13, SOX2, SOX4, SOX9, SP6, SPATA13, SPDEF, SPOCD1, SREBF1, ST3GAL1, ST6GALNAC2, STARD13, STC2, STON1, STON2, STRA6, SVIL, SYBU, SYT12, SYTL2, SYTL5, TBL1X, TBX2, TBX3, TENT5C, TEX14, TFAP4, TGFBR3, TGIF2, THBS1, TJP3, TLE3, TMC6, TMEM164, TMEM184A, TMEM229B, TMEM51, TMEM64, TMPRSS2, TNFRSF12A, TNFRSF1A, TNFRSF21, TNS1, TOB1, TP53I11, TPBG, TRAF5, TRERF1, TRIB1, TRIP10, TSC22D3, TSKU, TSPAN14, TSPAN5, TUFT1, UGCG, UGDH, USP35, VASN, VDR, VEGFA, WNT7B, WNT9A, XBP1, XKRX, ZBTB2, ZMIZ1, ZNF516, ZNF703, ZNF750, ZNRF1, ZNRF3

Column: pone.0262378.s009.xlsx-5nM_ful_down-T47D
Caption: RNA-seq differential expression data for MCF7, T47D, and ZR751 cells treated with CPI-1612, Fulvestrant, or combination.Source data for S3A Fig.(XLSX)  Click here for additional data file
Genes (129): ADM, ADRA2A, AMZ1, ANKRD22, ANKRD34A, ARTN, BAMBI, BCOR, BTG1, BTG2, C5AR2, CACNA1I, CBFA2T3, CBX4, CCNO, CDV3, CEBPA, CEBPB, CITED2, CITED4, CSRNP1, CXCL12, DOK7, EFNA3, EGLN2, ELF3, ENC1, EPS15L1, ERRFI1, ESRP2, ESRRA, FBXO32, FCHO1, FMN1, FOSL2, GLIS2, GNAI1, GPR157, GRB7, GREB1, HEG1, HEY2, IER2, IER3, IFITM10, IGFBP5, IRX5, ITPKC, ITPRIPL2, KCNF1, KCNK5, KCTD6, KITLG, KLF10, KLF4, LMO4, LRRN3, LYPD3, MAP3K1, MAP6D1, MBOAT1, METRNL, MICB, MISP, MREG, MYB, MYBL1, MYC, OSGIN1, P2RY2, PFKFB3, PGR, PHLDA1, PHLDA2, PLEKHF1, PLPP3, PPFIA3, PPM1K, PPP1R3B, PRAG1, PRKCD, PRSS22, PTGER3, PTGER4, PXK, RAPGEFL1, RARA, RBBP8NL, RBM24, RHOBTB1, RHOV, RND3, RNF223, RTN4RL1, RUNX1, S1PR5, SEMA6A, SHISA2, SHOC2, SIAH2, SLC25A29, SLC40A1, SOWAHC, SOX2, SOX4, STC1, STC2, SUSD3, SYBU, TACSTD2, TENT5C, TFAP2C, THBS1, TLE1, TLE3, TMEM229B, TMPRSS2, TNFRSF12A, TNFSF15, TPBG, TPRN, TRIB1, TRIM8, UGCG, USP2, VASN, ZFP36L2, ZNF552, ZNF703

Column: pone.0262378.s009.xlsx-5nM_ful_down-ZR751
Caption: RNA-seq differential expression data for MCF7, T47D, and ZR751 cells treated with CPI-1612, Fulvestrant, or combination.Source data for S3A Fig.(XLSX)  Click here for additional data file
Genes (202): A4GALT, ABCB9, ABTB2, ADCY9, ADD3, AMOTL1, ANGPTL4, ANKRD22, ARHGEF26, ARHGEF37, ARRB1, ATP1B1, AXIN2, B3GNT3, BAG3, BAMBI, BCAR3, BCL3, BCL6, BCOR, C1GALT1, C1orf226, C5AR2, CCND1, CDC42EP1, CDC42EP4, CDR2L, CGN, CHST15, CISH, CLDN4, CXCL12, CXCR4, CXXC5, CYP2B6, DEPTOR, DLC1, DTX4, DUSP10, DUSP5, EEIG1, EFNA3, EFNB2, EGLN2, EGR3, ELF3, ENC1, EPN3, ERRFI1, FAM110C, FAM234B, FGD3, FOSL2, FOXA3, FOXI1, FOXO6, FRK, GADD45B, GCNT1, GLIS2, GLUL, GRB7, GREB1, GRHL1, GRHL2, HDAC5, HEY2, HILPDA, HOXC13, HOXC4, HR, HSH2D, IER3, IGFBP4, IL6ST, IRF2BPL, IRS1, ITPKC, ITPRIPL2, KCNF1, KCNK5, KCNN4, KCTD6, KIAA0040, KIAA1671, KLF3, KLF4, LFNG, LIPH, LRATD1, LRIG1, LRRK2, LYPD3, MACC1, MBOAT1, MID1IP1, MIDN, MREG, MSX2, MYB, MYC, MYLIP, MYORG, MYRFL, NAV1, NECTIN4, NEDD9, NR2F2, NRIP1, NXPH3, OSGIN1, OSR2, P2RY2, PALMD, PARD6B, PCDH1, PDGFB, PER2, PEX11A, PFKFB3, PGR, PHLDA1, PIK3R3, PITX1, PLEKHA6, PLEKHF1, PLEKHS1, PPP1R3B, PRAG1, PRKCD, PRR15L, PRSS8, PXK, RAB20, RAB30, RALGPS2, RAPGEFL1, RARA, RARG, RASD2, RBBP8, RBBP8NL, RERG, RGS16, RHOV, RHPN2, RIN2, RND1, RND3, RNF144B, RNF223, RTN4RL1, RUNX1, S1PR3, SELENBP1, SH2D4A, SH3BP5, SHROOM2, SHROOM3, SIX4, SLC2A1, SLC2A14, SLC38A2, SLC52A3, SOX13, SOX4, SP6, SPATA13, SPDEF, SPSB1, ST3GAL1, STC1, STC2, SUSD6, SYBU, TBC1D9, TCAF2, TENT5C, TFAP2C, TLE3, TMEM229B, TMEM86A, TNFRSF1A, TNS4, TOB1, TRAF5, TRIB1, TRIL, TRIM16, TSC22D1, TSC22D3, TSKU, TSPAN5, TUFT1, UGCG, USP53, VASN, VDR, ZBTB10, ZNF385A, ZNF552, ZNF703

Column: pone.0262378.s009.xlsx-5_nM_ful_up-MCF7
Caption: RNA-seq differential expression data for MCF7, T47D, and ZR751 cells treated with CPI-1612, Fulvestrant, or combination.Source data for S3A Fig.(XLSX)  Click here for additional data file
Genes (46): AMACR, AMIGO3, ARG2, CD83, CDC14B, CYP2U1, DENND2C, DNAJB5, DPF3, DYRK3, GABRB3, GDF15, GDPD1, GPATCH11, GPRASP2, HELZ2, HSPA2, IMPA1, KLF15, LIX1L, LRP12, MAGEE1, MAGEH1, MAP2K6, MAPKBP1, MAPRE2, MED30, NAP1L2, NMNAT2, PCDH9, PGBD1, RAB8B, RIT1, RNFT2, SAMTOR, SLC31A2, TM4SF1, TPST1, TRIM21, TRIM68, ULBP2, ZKSCAN3, ZNF280A, ZNF483, ZNF569, ZNF829

Column: pone.0262378.s009.xlsx-5_nM_ful_up-T47D
Caption: RNA-seq differential expression data for MCF7, T47D, and ZR751 cells treated with CPI-1612, Fulvestrant, or combination.Source data for S3A Fig.(XLSX)  Click here for additional data file
Genes (8): ARL4D, KBTBD8, SACS, SMG8, TRIM23, ZFP37, ZNF217, ZNF354C

Column: pone.0262378.s009.xlsx-5_nM_ful_up-ZR751
Caption: RNA-seq differential expression data for MCF7, T47D, and ZR751 cells treated with CPI-1612, Fulvestrant, or combination.Source data for S3A Fig.(XLSX)  Click here for additional data file
Genes (6): APCDD1, ARL4D, CDK5R1, CHST10, NSMCE3, ZNF287
